Gene lists read by software from the paper's tables and supplementary files (Rummagene). Names were converted to human gene symbols, whatever the organism studied; row order is not kept.

Genes (47): MTRFR, MICU1, RARS2, TK2, MRPL3, SUCLG1, TSFM, PUS1, ERCC6, IARS2, WARS2, MFN2, YARS2, FARS2, MARS2, MTO1, SARS2, MTPAP, SUCLA2, ATP5F1A, MPV17, RMND1, MICU2, MRPS22, AARS2, POLG, TRMU, MTFMT, TFAM, TYMP, HARS2, TUFM, MSTO1, RRM2B, TACO1, MRPS16, DARS2, POLG2, GFM1, EARS2, SLC25A3, APEX1, DGUOK, LRPPRC, SCO1, RAD51, MGME1
Column: 12993_2018_135_MOESM1_ESM.xlsx-Munka1-Gene
Caption: Finland, 4 µl Phusion GC Reaction Buffer (Finnzymes, Vantaa, Finland), 0.4 µl dNTP and **1**  Additional file 1: Table S1. Investigated genes responsible for mtDNA maintenance (intergenomic NGS panel)

Paper: PMC5819172
